Source: Rummagene, which extracts columns of genes from supplementary tables. Genes are given as human symbols even where the study used another organism, and not in the table's order.

Genes (1917): A2M, AAK1, AANAT, ABCA7, ABCD1, ABCD2, ABHD12, ABHD2, ABHD3, ABHD5, ABL1, ABL2, ACACA, ACACB, ACADL, ACE, ACOD1, ACOT12, ACOT6, ACSBG1, ACTA1, ACTB, ACVR1C, ACVR2B, ADAM19, ADAMTS7, ADCY1, ADCY8, ADCY9, ADCYAP1, ADD1, ADGRA2, ADGRV1, ADH1B, ADH1C, ADIPOQ, ADM, ADNP, ADORA1, ADORA2A, ADORA2B, ADRA1B, ADRA2A, ADRB1, ADRB2, ADSS2, AGAP3, AGBL1, AGER, AGFG1, AGPAT2, AGPAT4, AGT, AGTR1, AGTR2, AHCYL1, AHI1, AHR, AIF1, AIPL1, AIRE, AK2, AK4, AKAP13, AKAP6, AKIRIN1, AKR1C3, AKT1, AKT2, AKTIP, ALAD, ALDH1A2, ALOX15B, ALOX5, AMELX, AMER1, AMER2, AMFR, AMIGO1, AMOT, ANAPC11, ANAPC2, ANGPT1, ANGPT2, ANK2, ANKRD13A, ANKRD54, ANKS1B, ANO6, ANXA1, ANXA2, AP1M1, AP3D1, AP3M2, APC2, APCS, APEX1, APLF, APOA1, APOA2, APOA5, APOB, APOC1, APPL2, AQP1, ARFGEF1, ARG1, ARG2, ARHGAP33, ARHGAP42, ARHGEF18, ARHGEF19, ARHGEF2, ARHGEF9, ARIH1, ARL13B, ARL2, ARL6IP1, ARMCX5-GPRASP2, ARPC1A, ARPP19, ARRB1, ARRB2, ARRDC3, ASAH1, ASIP, ASPM, ASS1, ATAD5, ATCAY, ATF2, ATF4, ATG10, ATG14, ATG5, ATG7, ATOH1, ATOH8, ATP10D, ATP12A, ATP1A1, ATP1A3, ATP1B1, ATP1B3, ATP5F1A, ATP5IF1, ATP5MC2, ATP5PF, ATP6AP1, ATP6V1A, ATP6V1B2, ATP6V1C2, ATP6V1E2, ATP7A, ATP9B, ATPSCKMT, ATR, AURKC, AVP, AVPR2, AXL, AZU1, B2M, B4GALT6, B9D1, BABAM1, BAD, BAG3, BAG4, BAG5, BAIAP2, BAK1, BAMBI, BARHL2, BATF, BBS12, BBS2, BBS4, BCAN, BCCIP, BCL2, BCL2L1, BCL2L12, BCL2L13, BCL6, BCL9, BCL9L, BCO1, BECN1, BEND6, BGLAP, BGN, BIN1, BIRC2, BLM, BLOC1S4, BMP10, BMP4, BMP5, BMP6, BMP7, BMPR2, BNC2, BNIP3, BPNT2, BRAF, BRAT1, BRCA1, BRD1, BRINP1, BSCL2, BSG, BTN2A1, BTN2A2, BTN3A1, BUB1, BUB3, C1QBP, C1QL1, C1QTNF1, C1QTNF3, C1QTNF4, C3, C5AR1, CA5B, CA7, CABP4, CACNA1A, CACNA1D, CACNA1H, CACNB2, CACNG2, CACNG8, CAD, CADM4, CALM2, CALR, CAMK2A, CAMKK2, CAMSAP2, CAMSAP3, CAP1, CAPZA3, CARD18, CARD8, CARM1, CARMIL1, CARMIL2, CARS2, CASP8, CASQ1, CAV1, CBFB, CC2D2A, CCDC22, CCDC40, CCDC88A, CCK, CCL19, CCL20, CCL21, CCL26, CCL27, CCL3, CCL3L3, CCL8, CCN1, CCN2, CCN3, CCR2, CCR4, CCR7, CCR8, CCT2, CCT3, CCT8, CD160, CD177, CD200R1, CD209, CD244, CD300A, CD81, CDADC1, CDC37, CDC42, CDC42EP1, CDC42EP3, CDC6, CDHR3, CDK13, CDK2AP2, CDK5, CDK5R1, CDK6, CDK7, CDKN1B, CDKN2C, CDT1, CDX2, CEACAM1, CEACAM3, CEBPA, CEBPB, CELF6, CELSR2, CENPE, CENPF, CENPT, CENPX, CEP120, CEP192, CERK, CERS1, CETN2, CFDP1, CFHR1, CFL1, CFLAR, CGAS, CGB3, CH25H, CHAC2, CHD8, CHEK2, CHMP1A, CHMP2A, CHMP2B, CHMP4C, CHMP7, CHN1, CHP2, CHRM3, CHRNA1, CHRNA3, CHRNA4, CHRNA7, CHRNB3, CHRNB4, CHRNE, CHST11, CHUK, CIB1, CIB2, CIDEA, CKAP4, CLASP2, CLCC1, CLDN16, CLDN5, CLEC10A, CLEC4G, CLIC2, CLN3, CLP1, CLTCL1, CLU, CMPK2, CNEP1R1, CNGA4, CNGB1, CNIH1, CNKSR3, CNN1, CNOT1, CNOT11, CNOT3, CNOT7, CNPY3, CNTN4, COBL, COL14A1, COL17A1, COL1A1, COL21A1, COL3A1, COL4A1, COL6A1, COL6A2, COL6A3, COMT, COQ2, CORO1A, CORT, COX11, CPB2, CPM, CPN1, CPNE8, CPT1A, CR1, CR2, CREB1, CREBBP, CRH, CRIP1, CRISP3, CRK, CRTC3, CRYBA2, CRYGD, CRYZ, CSF3, CSK, CSMD3, CSNK1D, CSNK2A2, CSNK2B, CSPG5, CST1, CST9L, CTH, CTLA4, CTNNB1, CTNNBIP1, CTSC, CTSG, CTSH, CTSK, CTSL, CTTN, CUL9, CUX2, CWH43, CX3CL1, CX3CR1, CXADR, CXCL12, CXCL13, CXCL8, CYBA, CYC1, CYFIP1, CYP11B2, CYP19A1, CYP26A1, CYP26C1, CYP2B6, CYP2R1, CYP3A4, CYP4F2, CYSLTR1, DAB1, DAB2, DAB2IP, DACT3, DAG1, DAND5, DAPK3, DAXX, DBH, DBI, DBN1, DBR1, DCDC1, DCHS1, DCK, DCP2, DCSTAMP, DCTN1, DCUN1D3, DDB1, DDC, DDHD2, DDR1, DDT, DDX1, DDX11, DDX17, DDX25, DDX3X, DDX6, DEFA1, DEFA3, DEFB104A, DEFB114, DEFB128, DENND1B, DERL2, DFFB, DGAT2, DHFR, DHX36, DHX9, DIDO1, DKK1, DLC1, DLG1, DLG2, DLG3, DLG4, DLL1, DLL4, DLX6, DMD, DMTN, DNAAF1, DNAAF4, DNAJB1, DNAJC10, DNAJC2, DNASE1, DNM2, DNTT, DPP6, DPYS, DRD1, DRD2, DRD3, DSCC1, DSG4, DSPP, DST, DSTN, DTNBP1, DTX1, DUOX2, DUSP5, DUSP9, DUT, DVL1, DVL2, DYNC1H1, DYNC1I2, DYNC1LI1, E2F1, E2F4, E2F7, ECI1, ECT2, EDAR, EDN1, EDN3, EEF2K, EFNA1, EFNA5, EGF, EGFR, EGLN2, EGR1, EHD1, EHD3, EID1, EIF2S3B, EIF4G1, EIF4G2, ELMOD2, EME1, EMID1, EMILIN1, EMP2, ENG, ENHO, ENO1, ENPP1, ENTPD5, EOGT, EP300, EPCAM, EPHA2, EPHA3, EPHB1, EPHX2, EPO, EPRS1, ERBB2, ERBB4, ERCC1, ERCC2, ERCC6, ERFE, ERN2, ERRFI1, ESCO1, ESM1, ESR1, ESR2, ESRP1, ESRRA, ESRRB, ETFA, ETS1, ETV5, EXOC5, EXOSC10, EXT1, EXTL3, EYA3, EZH2, F2R, F2RL1, FA2H, FABP3, FADD, FAIM2, FAM107A, FAM3A, FAM3D, FAM9A, FARP2, FAS, FASLG, FBH1, FBN1, FBRS, FBXO22, FBXO32, FBXO5, FBXW8, FCER2, FCGR2B, FCHSD2, FCN1, FDXR, FER, FERMT3, FES, FEZ2, FFAR1, FFAR3, FGF1, FGF13, FGF14, FGF2, FGF20, FGF6, FGF7, FGF8, FGF9, FGFR1, FGR, FHIT, FKBP1A, FKBP1B, FKBP4, FLCN, FLNA, FLOT1, FLRT3, FLT4, FLVCR1, FMR1, FN1, FNTA, FOS, FOXC1, FOXF1, FOXJ1, FOXO1, FOXO3, FOXO4, FOXP1, FOXP2, FPGS, FRS2, FTHL17, FTSJ1, FUT3, FUT8, FXN, FYB1, FYN, FZD3, FZD9, GAA, GAB2, GABRB2, GABRB3, GABRD, GABRG3, GADD45A, GAK, GALR2, GAMT, GANAB, GAP43, GAPDH, GAR1, GATA2, GATA4, GCA, GCC2, GCG, GCLC, GCLM, GCM1, GCN1, GCNT2, GCNT4, GDAP1, GDF11, GDF2, GDF5, GDF9, GDNF, GDPD1, GEN1, GET1, GFI1, GGNBP2, GGT5, GH2, GHSR, GIP, GIPC1, GIT1, GJA5, GJB2, GLCE, GLI2, GLI3, GLMN, GLP1R, GLRA1, GLRB, GML, GMPS, GNAI1, GNAI2, GNAI3, GNAO1, GNB1, GNLY, GNPDA2, GNRH1, GOLGA2, GOLGA7, GOLPH3L, GOPC, GOT2, GPAT3, GPBAR1, GPC3, GPC4, GPER1, GPHRB, GPI, GPIHBP1, GPLD1, GPM6A, GPNMB, GPR149, GPR157, GPR18, GPS2, GPX1, GPX4, GRAP, GRB2, GREM1, GRIA1, GRIK1, GRIN2B, GRIN2D, GRIN3A, GRIN3B, GRIP1, GRK2, GRM3, GSK3B, GSN, GSR, GSTA1, GSTA5, GSTM2, GSTO1, GSTZ1, GSX1, GTF2H5, GYPA, H1-1, H1-10, H1-2, H1-4, H1-5, H1-7, H3C14, H3C7, H4C1, H4C2, H4C9, HACL1, HAP1, HAUS5, HAVCR2, HCAR2, HCN1, HCRT, HDAC2, HDAC4, HDLBP, HEATR1, HEMK1, HEPHL1, HERC1, HES1, HES5, HEYL, HFE, HGD, HGF, HHIP, HHLA2, HIC1, HIF1A, HIP1, HIP1R, HIPK2, HK1, HK2, HLA-A, HLA-B, HLA-F, HLA-G, HMCN1, HMG20A, HMGA1, HMGA2, HMGB1, HMGB2, HMGCR, HMGCS1, HMX2, HNRNPC, HNRNPD, HNRNPL, HNRNPU, HOXA5, HOXA6, HOXA7, HOXB7, HP, HPGDS, HPN, HRAS, HRC, HRG, HRH1, HSD17B10, HSD17B3, HSF2BP, HSP90AB1, HSPA14, HSPA1A, HSPA1L, HTR1A, HTR1B, HTR2A, HTR2B, HTRA2, ICAM1, ICMT, ID3, ID4, IDUA, IFNA16, IFNA6, IFNA8, IFNB1, IFNG, IFNK, IFRD1, IFT140, IFT172, IFT27, IFT43, IFT46, IFT56, IFT88, IGF1, IGF1R, IGF2BP1, IGF2BP3, IGFBP5, IGSF9B, IHH, IK, IKZF1, IL12A, IL12B, IL12RB1, IL13, IL15, IL17A, IL18, IL18R1, IL1B, IL1R2, IL1RN, IL23A, IL27RA, IL2RA, IL36A, IL4, IL5, IL6, IL6R, ILK, IMMT, INA, ING2, INHBA, INHBB, INPP5F, INPP5K, INS, INSIG1, INSR, IRAK3, IREB2, IRF1, IRS2, ISG15, ISL1, ITCH, ITGA2, ITGA3, ITGAM, ITGAV, ITGB1BP1, ITGB2, ITGB3, ITGB7, ITK, ITPR2, IWS1, IZUMO1R, JAG1, JAG2, JAK2, JAM3, JAML, JUND, KANK4, KARS1, KAT5, KAT7, KCNC2, KCNE4, KCNG1, KCNH2, KCNH3, KCNJ10, KCNJ2, KCNN2, KCNQ1, KCTD13, KDM1A, KDM2B, KHDRBS1, KIAA0753, KIF13A, KIF18B, KIF2B, KIF5A, KIF5B, KIT, KITLG, KLF10, KLF15, KLF2, KLF4, KLHDC10, KLHL24, KLHL40, KLHL41, KLHL9, KLK5, KNG1, KPTN, KRT1, KRT72, KRTAP13-1, KTI12, LACRT, LAMA1, LAMA5, LAMC1, LAMP1, LAMP3, LAMTOR1, LARP1, LAT2, LBP, LBX1, LCE1D, LCE3B, LCE3C, LCN6, LDLRAP1, LEF1, LEMD3, LEO1, LEP, LEPR, LGALS1, LGALS3, LGALS9, LGR5, LHX1, LIAS, LIF, LILRA2, LILRA5, LILRB1, LIMA1, LMAN1, LMO3, LNPK, LOXL2, LOXL3, LPAR1, LPCAT4, LPL, LRIG2, LRIG3, LRP2, LRP6, LRRC10, LRRC7, LRRK2, LRRTM1, LSM1, LSM5, LSM6, LSS, LTF, LY6H, LYN, LZTS3, MACF1, MAD1L1, MAD2L1, MAD2L2, MAG, MAGI2, MAP1A, MAP1B, MAP2, MAP3K10, MAP3K7, MAP3K8, MAP4K1, MAPK14, MAPK15, MAPK3, MAPK7, MAPK8, MAPRE2, MAPT, MARK2, MBL2, MCRS1, MDH1B, MDH2, MDM2, ME3, MECP2, MED1, MEF2C, MEGF8, MEIKIN, MEIS1, MEN1, MESP1, MET, METTL15, MIA3, MIB1, MIDN, MIF, MINK1, MKS1, MLH3, MLKL, MLYCD, MMP14, MMP28, MMP3, MNAT1, MOAP1, MORC1, MRAP2, MRE11, MRPL3, MRPL30, MRPS18B, MRPS21, MRPS31, MSGN1, MSH6, MT-CO3, MT1G, MTCL2, MTIF2, MTMR2, MTMR3, MTOR, MTSS2, MUC1, MUC15, MUC2, MUC6, MUL1, MX2, MYB, MYC, MYD88, MYF6, MYMK, MYO18A, MYO5B, MYOC, MYOCD, MYOM3, MYOZ2, MYRIP, NALF2, NANOS1, NANP, NAT10, NAT8, NBN, NCF1, NCK1, NCKAP1, NCKAP1L, NCSTN, NDUFA12, NDUFA2, NDUFB6, NDUFS3, NDUFV1, NECTIN2, NEDD4, NEK10, NEK6, NEURL1, NF1, NF2, NFASC, NFE2, NFE2L2, NFKB1, NGEF, NHLRC1, NHP2, NINL, NIPBL, NIT2, NKX2-2, NKX2-3, NKX2-5, NKX6-1, NKX6-2, NLGN1, NLGN3, NLN, NLRP12, NLRP3, NLRP6, NLRP7, NME9, NMU, NMUR1, NOC2L, NOG, NOS1, NOS2, NOS3, NOTCH1, NPFF, NPHP1, NPHP3, NPLOC4, NPNT, NPPB, NPPC, NPS, NPTXR, NR1D1, NR1H2, NR4A2, NR4A3, NR5A2, NRCAM, NRIP1, NRROS, NT5C1A, NT5C3B, NTF3, NTMT1, NTN1, NTNG2, NTRK1, NTRK2, NTRK3, NUCLEOLIN, NUDCD2, NUDT17, NUDT21, NUDT9, NUP160, NUP50, NUP62, NUP98, NUS1, NUSAP1, OC90, OCRL, OGDH, OGFOD1, OGG1, OGT, OLFM1, ONECUT1, OPA1, OPN1MW, OR2M3, OR52J3, OR52W1, OR56A4, ORAI1, ORC6, ORM1, OS9, OSBP2, OSBPL1A, OSBPL9, OSR2, OSTM1, OTOG, OTP, OXSR1, OXT, OXTR, P2RX1, P2RX2, P2RY12, P2RY2, P2RY6, PABPC1L, PADI2, PADI4, PAFAH1B1, PAH, PAIP1, PAK4, PAN2, PARP1, PARVB, PAX5, PAX6, PCCA, PCDHGA3, PCF11, PCK1, PCK2, PDE4B, PDE5A, PDE6C, PDGFB, PDGFD, PDGFRA, PDIA3, PDK2, PDK3, PDPK1, PDZD8, PELI1, PENK, PER2, PEX13, PEX6, PEX7, PFKFB2, PFKL, PGF, PGLYRP1, PGLYRP2, PGLYRP3, PGM5, PHACTR4, PHB1, PHC3, PHF2, PHKG1, PHLDB2, PHLPP2, PI3, PI4K2B, PIBF1, PIGA, PIK3CG, PIK3IP1, PIK3R1, PIK3R5, PIP, PIP5K1B, PKD2, PKIB, PKM, PKN1, PKP2, PLA2G10, PLA2G2F, PLA2G3, PLA2G5, PLCB1, PLCB2, PLCD3, PLCG1, PLCH2, PLEKHA1, PLEKHA7, PLEKHG4, PLEKHH2, PLK1, PLK2, PLN, PLPP4, PLXNA4, PLXND1, PMM1, PMVK, PNLIPRP2, PNPLA1, PNPLA4, PNPLA5, POLA1, POLA2, POLQ, POLR2A, POLR2D, POLR2F, POLR2H, POM121L12, POMGNT1, PON1, POPDC1, POSTN, POU3F4, POU4F1, POU4F2, PPARD, PPARGC1A, PPAT, PPBP, PPEF1, PPFIA1, PPIB, PPIE, PPIF, PPIG, PPM1L, PPOX, PPP1R13L, PPP1R14B, PPP1R15B, PPP1R17, PPP1R2, PPP1R27, PPP1R2B, PPP1R3B, PPP1R3F, PPP2R3C, PPP3CA, PPT1, PRAM1, PRDX2, PRDX3, PRELID1, PRKAA1, PRKAA2, PRKACA, PRKACB, PRKCE, PRKCG, PRKCH, PRKCQ, PRKN, PRMT1, PRMT5, PRMT6, PROM1, PROM2, PROX1, PRPF19, PRPF8, PRPSAP2, PRSS3, PSEN2, PSIP1, PSMA4, PSMA6, PSMB10, PSMB11, PSMB2, PSMB3, PSMB4, PSMB5, PSMC2, PSMC3, PSMC5, PSME3, PSME4, PTAFR, PTBP1, PTCH2, PTCHD1, PTDSS2, PTEN, PTGER4, PTGES, PTGS2, PTK2, PTK2B, PTK6, PTK7, PTPN22, PTPN3, PTPRM, PTTG2, PUM2, PUS7, PWP1, PYDC1, PYHIN1, RAB10, RAB11A, RAB11FIP2, RAB32, RAB39A, RAB3B, RAB3GAP2, RAB6B, RAB8B, RACGAP1, RACK1, RAD51C, RADX, RAMP3, RANBP1, RANBP2, RANBP3L, RANGRF, RAPGEF2, RAPGEF3, RASIP1, RASL10B, RBFOX2, RBM10, RBM14, RBM19, RBM22, RBM46, RBMXL1, RBPJ, RC3H1, RCC1, RCN3, RCSD1, REG3G, RELA, RELN, REM1, RET, RFLNB, RFTN1, RGS14, RGS4, RGS8, RHEB, RHEBL1, RHOA, RHOB, RHOQ, RHOU, RIF1, RIMBP3C, RIMS1, RIMS2, RIOK3, RIPK1, RNASEL, RND1, RNF19A, RNFT1, ROBO1, ROCK1, ROR2, RORA, RPA4, RPL10A, RPL11, RPL26, RPL35, RPL7, RPRD1A, RPS19, RPS3, RPS6KA4, RPTOR, RRAGB, RRP1B, RS1, RSPO3, RTP5, RUNX3, RXFP4, RYR2, S100A10, S100A14, SAA4, SACM1L, SAP18, SAR1B, SARM1, SASH3, SATB2, SAV1, SCAMP5, SCAP, SCARB1, SCD, SCGB1A1, SCN3B, SCN4B, SCRIB, SDE2, SEC31A, SEC61A2, SEH1L, SELE, SELL, SEMA3A, SEMA3C, SEMA3G, SEMA4D, SEMA4F, SEMA5A, SEMA6B, SENP1, SERP1, SERPINA1, SERPINA12, SERPINC1, SERPINE1, SERPINE2, SERPINF2, SETD2, SFN, SFRP1, SFRP2, SFTPD, SGCZ, SGF29, SGPL1, SGTA, SH3BP1, SH3BP4, SH3D19, SH3GLB1, SH3RF2, SHANK2, SHH, SHISA9, SHLD1, SHOC1, SIRPA, SIRT1, SIRT4, SIRT5, SIX1, SIX2, SKAP1, SKI, SLAMF6, SLC11A1, SLC12A1, SLC12A2, SLC15A4, SLC17A5, SLC1A2, SLC1A3, SLC22A3, SLC24A4, SLC25A12, SLC25A22, SLC27A2, SLC27A4, SLC29A1, SLC2A6, SLC30A8, SLC34A2, SLC36A2, SLC39A10, SLC43A2, SLC44A1, SLC45A2, SLC47A1, SLC4A4, SLC5A5, SLC5A6, SLC66A1, SLC6A1, SLC7A11, SLC9A6, SLF2, SMAD2, SMAD3, SMAD4, SMAD6, SMARCA4, SMARCB1, SMG5, SMO, SMPDL3B, SMPX, SMU1, SMYD1, SNAPC4, SNAPIN, SNCA, SNRNP200, SNRPD2, SNTA1, SNW1, SNX10, SNX4, SNX5, SOCS4, SOD1, SOD3, SOS1, SOX11, SOX2, SOX4, SOX8, SOX9, SPAST, SPATA2, SPATA22, SPEF1, SPEM3, SPINK5, SPON2, SPR, SPRED1, SPRY1, SPRY2, SPTBN1, SPTBN2, SPTLC2, SRC, SRCAP, SREBF1, SRGN, SRI, SRP19, SS18L2, SSBP3, ST8SIA5, STAG1, STARD4, STAT1, STAT3, STAT5B, STAT6, STBD1, STC1, STH, STK4, STRC, STT3B, STUB1, STX2, STX3, STX4, STXBP1, SUDS3, SULT1A1, SULT1A2, SULT1C4, SUN1, SVIP, SYCE3, SYF2, SYK, SYMPK, SYNCRIP, SYNE2, SYNE3, SYNRG, SYP, SYT12, SYT7, SYT9, TAB1, TAB3, TACC3, TACR2, TACSTD2, TAF1, TAF1C, TAL1, TALDO1, TARM1, TAS2R38, TAS2R5, TAS2R8, TBC1D3I, TBC1D8, TBCD, TBR1, TBX1, TBX20, TBX3, TBX5, TCF7, TCIRG1, TEK, TENT5C, TERB1, TEX15, TFRC, TGFB1, TGFB1I1, TGFB2, TGFBR1, TGFBR2, THY1, TIFAB, TIGAR, TIGIT, TIMELESS, TIMM22, TIMM8B, TIPRL, TJP1, TKFC, TLL2, TLR2, TLR3, TLR4, TLR7, TLR9, TMC2, TMED10, TMED3, TMEFF2, TMEM102, TMEM106B, TMEM108, TMEM150A, TMEM165, TMEM33, TMEM67, TMIGD2, TMPRSS3, TMSB4X, TNC, TNF, TNFAIP3, TNFRSF11A, TNFRSF11B, TNFRSF1A, TNFRSF4, TNFSF4, TNIP1, TNIP2, TNMD, TNNI2, TNNT2, TNRC6C, TOM1L2, TOPBP1, TOR1AIP1, TP53, TP53I3, TP63, TPCN2, TPP1, TPR, TPX2, TRAF2, TRAF6, TRAPPC5, TRARG1, TRDN, TREM2, TREX1, TRIAP1, TRIB2, TRIB3, TRIM21, TRIM3, TRIM32, TRIM46, TRIM72, TRIM9, TRMT112, TRPA1, TRPC3, TRPM4, TRPV1, TRPV4, TSC1, TSG101, TSPAN12, TSPOAP1, TUBA1B, TUBB, TUBB4B, TULP1, TUT4, TUT7, TWF2, TWIST1, TXNIP, TXNRD3, TYROBP, TYRP1, U2AF1L4, UBB, UBE2B, UBE2D3, UBE2E2, UBE2L3, UBE2N, UBE2O, UBN1, UBQLN1, UBXN10, UCN, UCP3, UFL1, UHMK1, UIMC1, ULBP3, UMPS, UNC13A, UNG, UPF1, UPP1, UPRT, UQCC3, USP16, USP20, USP43, USP7, UTS2, VANGL2, VAV3, VCP, VEGFA, VEGFD, VIL1, VIM, VLDLR, VPS13C, VPS25, VPS26B, VPS35, VPS37A, VSTM5, VTN, WAPL, WAS, WASHC2C, WASL, WBP2, WDHD1, WDR1, WDR36, WDR62, WDR81, WFDC2, WHAMM, WHRN, WNK4, WNT10B, WNT11, WNT2, WNT3, WNT3A, WNT4, WNT5A, WT1, XDH, XKR6, XKR7, XPO1, XPO7, XRCC5, YTHDF2, YWHAB, YWHAQ, YWHAZ, ZBTB7B, ZBTB7C, ZC3H12A, ZCCHC3, ZFHX3, ZFP36L1, ZFP42, ZFP57, ZFP90, ZFPM1, ZMIZ1, ZMYND8, ZNF207, ZNF366, ZNF580, ZNF830, ZP3, ZP4
Column: bt-30-1-98-supple2.xlsx-GO_BP-CCNT1

Genes (1935): AARS1, AASDH, ABAT, ABCA12, ABCA7, ABCD1, ABCD2, ABCG1, ABHD2, ABHD3, ABI3BP, ABL1, ACACB, ACADM, ACER1, ACKR2, ACOT7, ACP1, ACP3, ACSF2, ACSL1, ACSL3, ACSL6, ACSM6, ACSS2, ACTG2, ACTN2, ACTN4, ACVR1, ACVR1C, ACVRL1, ADAM10, ADAM17, ADAM29, ADAM9, ADAMTS12, ADAMTS9, ADAT3, ADCY2, ADCY3, ADCY6, ADCY8, ADCYAP1, ADCYAP1R1, ADD2, ADD3, ADGRB1, ADH1A, ADH1C, ADIPOQ, ADM, ADNP, ADORA1, ADORA2A, ADRA1A, ADRA2B, ADRB1, ADSS2, AFG3L2, AGAP2, AGER, AGGF1, AGO1, AGO2, AGO3, AGPAT1, AGPAT5, AGR2, AGRN, AGRP, AGT, AGTR2, AGXT, AHCYL1, AIF1, AIFM1, AIMP2, AK4, AKAP13, AKAP3, AKAP6, AKAP8L, AKR1C1, AKR1C4, AKT1, AKT2, ALDH1A1, ALDH1A2, ALDH1A3, ALDH3A1, ALDOA, ALG1, ALKBH7, ALOX12, ALOX12B, ALOXE3, AMH, AMOTL1, ANAPC10, ANAPC5, ANGPT1, ANGPTL4, ANK2, ANKRD11, ANKRD16, ANKRD2, ANKRD27, ANKRD53, ANO1, ANO3, ANO9, ANP32E, ANXA13, AP2A2, AP3D1, APCS, APIP, APLP2, APOA1, APOA2, APOBEC3A, APOBEC3B, APOBEC3C, APOBEC3G, APOC1, APOC2, APOD, APOE, APOF, APOM, APOO, APP, APRT, AQP3, AR, ARC, AREG, ARF1, ARF4, ARF5, ARFGEF1, ARHGAP35, ARHGAP44, ARHGEF4, ARHGEF9, ARID2, ARID5A, ARL13B, ARL6, ARL6IP1, ARNT, ARPC1A, ARRB1, ARRB2, ARSA, ASPM, ASPRV1, ASZ1, ATAD1, ATF4, ATG7, ATM, ATMIN, ATP11C, ATP12A, ATP1A2, ATP1A4, ATP1B2, ATP4B, ATP5F1B, ATP5MC3, ATP5MG, ATP6V0A2, ATP6V0C, ATP6V1B1, ATP6V1H, ATP7A, ATP8A1, ATXN3, AURKB, AVIL, AVPR1A, AXIN2, AZGP1, B3GAT3, B3GNT2, B4GALT5, BABAM1, BACE1, BAD, BAG3, BAG4, BAIAP2, BAK1, BAX, BAZ2A, BBC3, BBOX1, BBS2, BBS4, BBS5, BCAN, BCL2, BCL9L, BCOR, BECN1, BICD2, BID, BIN1, BIRC2, BIRC3, BMI1, BMP2, BMP2K, BMP5, BMP7, BMP8A, BNIP3, BOLL, BORCS6, BPIFA1, BPIFA2, BRAF, BRCA1, BRD4, BRINP1, BRK1, BTBD9, BTK, BTLA, BTN2A2, BUB1, BUB1B, C1GALT1C1, C1QTNF2, C1QTNF3, C1QTNF4, C3, C5, C5AR1, C5AR2, C9orf72, CABP4, CACNA1B, CACNA1H, CACNA2D1, CACNB2, CACNB3, CACNG7, CAD, CALB1, CALCA, CALCR, CALM1, CALM3, CALR, CAMK1, CAMK2D, CANT1, CAPN1, CAPZB, CARD19, CARMIL1, CASP8, CASQ2, CASS4, CAV2, CAV3, CBARP, CBFA2T3, CBFB, CBL, CBR1, CCDC14, CCDC22, CCDC40, CCK, CCL11, CCL19, CCL21, CCL26, CCL3L3, CCND1, CCNK, CCR1, CCR2, CCR6, CCR7, CCT5, CCT6B, CCT8, CD160, CD177, CD1A, CD1D, CD209, CD28, CD2BP2, CD300A, CD300LF, CD34, CD36, CD3E, CD55, CD74, CDA, CDC42, CDC42EP1, CDC42EP2, CDC45, CDC50A, CDHR3, CDK5R2, CDK5RAP2, CDK8, CDKL3, CDKN1A, CDKN1C, CDKN2A, CDKN2D, CDSN, CDT1, CDX2, CDY1B, CEBPA, CEBPB, CEBPE, CEL, CELF5, CENPA, CENPI, CEP120, CEP131, CEP72, CEP85, CER1, CERS2, CERS4, CES1, CETN2, CFHR2, CFL1, CFL2, CFTR, CGAS, CHD7, CHEK1, CHERP, CHGA, CHI3L1, CHMP2B, CHMP4A, CHMP4C, CHMP5, CHP1, CHRD, CHRM1, CHRNA3, CHRNA4, CHRNA5, CHRNA7, CHRNB2, CHRNG, CHST5, CHUK, CIB1, CIB2, CIDEA, CIRBP, CITED1, CITED2, CKB, CKMT2, CLASP1, CLASP2, CLCA1, CLCF1, CLCN1, CLDN1, CLDN18, CLDN5, CLIC2, CLIC4, CLIP3, CLN5, CLTRN, CMKLR1, CNGB1, CNKSR3, CNNM4, CNOT3, CNOT4, CNPY2, CNR1, CNST, CNTN2, CNTNAP2, COL1A2, COL21A1, COL2A1, COL4A5, COL5A1, COL6A3, COL7A1, COL8A1, COMP, COMT, CORO1A, CORO1B, COX10, COX7B2, CPAP, CPEB2, CPEB3, CPN1, CPNE9, CPS1, CPSF3, CPSF6, CPT1A, CPT2, CR1, CRABP2, CREB1, CREBL2, CRH, CRHBP, CRK, CRKL, CRYAB, CRYBA4, CRYGS, CSF2, CSGALNACT2, CSK, CSNK1A1, CSNK1A1L, CSNK1E, CSPG4, CST2, CST3, CST9, CSTF2, CTDNEP1, CTDP1, CTNNA1, CTNNB1, CTSC, CTSH, CTSL, CTSV, CTSZ, CUEDC2, CX3CR1, CXCL12, CXCL17, CXCL8, CXCL9, CXCR2, CYBA, CYBB, CYLD, CYP19A1, CYP1A1, CYP1A2, CYP21A2, CYP27C1, CYP2C19, CYP39A1, CYP4A11, CYP7B1, CYRIB, DAB1, DAB2IP, DAP, DAXX, DAZAP1, DCANP1, DCP2, DCTD, DCTN1, DCUN1D3, DDAH2, DDB2, DDIT3, DDIT4, DDR1, DDT, DDX11, DDX17, DDX3X, DDX5, DECR2, DEFA1, DEFA3, DEFA4, DFFA, DGKZ, DGUOK, DHFR2, DHRS4, DHX36, DHX9, DIAPH1, DKC1, DLG1, DLG3, DLG4, DLG5, DLL1, DLL4, DMTN, DNAAF4, DNAI1, DNAJB13, DNAJC18, DNASE1L3, DNM1L, DNMT3B, DOCK7, DONSON, DPEP1, DPP4, DPPA3, DRD1, DRD2, DRD4, DSC3, DSCAM, DSP, DST, DTX3L, DUOX2, DUSP1, DUSP15, DUSP3, DUSP6, DVL1, DVL2, DVL3, DYRK1A, DYRK2, E2F1, E2F4, E2F8, ECE1, ECM1, ECT2, EDEM1, EDEM2, EDN1, EDNRA, EEF2K, EFNA1, EFNA2, EFNA5, EFNB2, EGFLAM, EGFR, EGLN1, EIF2A, EIF2AK3, EIF2AK4, EIF2S1, EIF4A3, EIF6, ELANE, ELOVL1, ELOVL4, EMD, EME1, EME2, EMILIN1, EML2, EMP2, EMX2, ENG, ENOPH1, ENPP1, EP300, EPAS1, EPB41L3, EPB41L5, EPC1, EPHA4, EPHB1, EPHB3, EPHX1, EPHX2, EPO, EPRS1, ERBB2, ERBB3, ERCC1, ERCC2, EREG, ERLIN1, ERO1A, ERP29, ERRFI1, ESR2, ESRRB, ETFB, EVI5L, EXOC1, EXOC8, EXOSC2, EXT2, EYA1, EZH2, F2, F2R, F2RL1, F7, FAAH, FABP1, FABP5, FADD, FAF1, FAM20C, FAM3A, FAM89B, FAM9B, FBL, FBN1, FBN2, FBP1, FBXL2, FBXO22, FBXO45, FCGR2B, FCN2, FCRL3, FECH, FES, FEZ1, FEZF2, FGD1, FGF10, FGF14, FGF2, FGF21, FGF4, FGF7, FGF8, FGF9, FGFR1, FGFR2, FGFR3, FGG, FHIT, FIP1L1, FIS1, FJX1, FKBP1A, FKBP1B, FLCN, FLRT2, FLRT3, FLT3LG, FLT4, FLVCR1, FMC1, FMR1, FN1, FNDC3A, FNTA, FNTB, FOS, FOSL1, FOXC2, FOXJ1, FOXJ2, FOXN1, FOXN4, FOXO1, FOXO3, FOXP2, FRZB, FSHR, FSTL3, FSTL4, FUNDC1, FUS, FUT5, FYN, FZD4, G6PC1, GABRA5, GABRB3, GABRE, GABRP, GADD45A, GAK, GAL, GALK1, GALR2, GAPT, GAS6, GATA2, GATA3, GATA4, GATA6, GBP1, GCK, GDF1, GDPD1, GDPD2, GFPT1, GGT1, GHR, GHSR, GIPC1, GIT1, GJA1, GJC3, GLA, GLI1, GLI2, GLS2, GLUD1, GM2A, GMFB, GML, GNA11, GNA12, GNAI2, GNAL, GNAO1, GNB1, GNGT1, GOLPH3, GOLT1A, GOT2, GPAM, GPC1, GPC3, GPD1, GPER1, GPHN, GPHRA, GPNMB, GPR20, GPR27, GPR37, GPR37L1, GPRC5B, GPSM1, GPSM2, GPX1, GRAMD2A, GRAMD4, GRB10, GRB2, GREM1, GRHL2, GRIA1, GRID2, GRIK2, GRIK5, GRIN1, GRIN3A, GRK2, GRM4, GRM7, GRN, GSDME, GSK3A, GSPT2, GSTA1, GSTM1, GSTO1, GSTP1, GZMB, H1-0, H1-10, H1-3, H1-5, H1-6, H2AX, H3-3A, H4C1, H4C4, H4C5, HAMP, HARS1, HAVCR2, HAX1, HBA1, HBS1L, HCLS1, HCRTR1, HES1, HES5, HEXIM1, HGS, HIF1A, HINFP, HIPK2, HIPK3, HK1, HK2, HLA-A, HLA-B, HLA-C, HLA-G, HLX, HMBOX1, HMGA1, HMGB1, HMGCL, HMGCS1, HMOX1, HNF1B, HNRNPA2B1, HNRNPK, HNRNPU, HOXA1, HOXA3, HOXA7, HOXB13, HOXB8, HPD, HPSE, HRC, HRH1, HRH2, HS3ST5, HSD17B2, HSP90AA1, HSP90AB1, HSPA1B, HSPA1L, HSPA4, HSPA5, HSPD1, HTN1, HTR1B, HTR2A, HTR2B, HTR2C, HTR3A, HTRA2, HTT, HYAL2, HYOU1, ICAM1, ID1, ID2, IFI16, IFITM5, IFNA10, IFNA17, IFNA2, IFNA7, IFNG, IFNL1, IFNW1, IFRD1, IFT122, IFT27, IFT54, IFT74, IGF1, IGF2, IGF2BP1, IGF2BP2, IGF2BP3, IGSF11, IGSF21, IGSF22, IGSF9B, IL10, IL12B, IL15, IL17F, IL18, IL1A, IL1B, IL1R1, IL1RAPL1, IL2, IL23A, IL23R, IL4, IL4R, IL5, IL6, IL6R, IL6ST, IL7, ILDR1, ILK, IMMT, ING2, INHA, INHBA, INHBB, INHBE, INO80C, INPP4B, INPP5B, INPP5K, INS, INSIG1, INSR, INTS8, INTU, IP6K2, IPO5, IPO7, IPO8, IQGAP1, IREB2, IRF2, IRS2, IRX2, ISL2, ISOC2, ITGA1, ITGA2, ITGA4, ITGAM, ITGAV, ITGB3, ITM2C, ITPKB, ITPR3, ITSN1, JAG1, JAK2, JARID2, JMJD6, JMY, JSRP1, JUP, KANK1, KANSL3, KASH5, KAT2A, KAT5, KATNB1, KCNE2, KCNE4, KCNE5, KCNG2, KCNH2, KCNJ10, KCNJ11, KCNJ2, KCNJ3, KCNK2, KCNK4, KCNN4, KCNQ1, KCNV2, KCTD13, KDF1, KDM1A, KDM4D, KDM5B, KDM6A, KDM6B, KDR, KHSRP, KIF14, KIF17, KIF18B, KIF2C, KIF4A, KIF4B, KIF5B, KIF5C, KIFAP3, KIR2DL4, KIT, KITLG, KLC3, KLHL15, KLK5, KLK7, KMT2C, KMT5C, KRT1, KRT2, KRT23, KRT28, KRT72, KRT80, LALBA, LAMA1, LAMA5, LAMC2, LAMP2, LBP, LCA5, LCE3C, LCN2, LDB3, LEP, LGALS3, LGALS9, LGI1, LHX1, LIF, LILRA2, LILRA4, LILRB1, LILRB2, LIN7A, LMBR1, LMNA, LMOD1, LPIN1, LPIN2, LRFN5, LRP1, LRP4, LRRC14, LRRC15, LRRC7, LRRC8B, LRRK2, LRRTM1, LRRTM3, LRSAM1, LSM14A, LYN, LYPD1, MAB21L2, MACIR, MACROH2A1, MACROH2A2, MAD2L1, MAD2L2, MAEL, MAFF, MAG, MAGEA2, MAGEA3, MAGED1, MAIP1, MAJIN, MALT1, MAP10, MAP1B, MAP2, MAP2K1, MAP2K4, MAP2K7, MAP3K11, MAP3K2, MAP3K8, MAPK14, MAPK3, MAPK8IP2, MAPT, MARCO, MARVELD2, MAS1, MASP2, MAVS, MBD4, MBNL1, MBNL3, MCIDAS, MCL1, MCTP1, MCUR1, MDFIC, MDM2, ME2, MECP2, MED1, MEF2C, MEGF8, MEI1, MEIOC, MEIS2, MELTF, MET, METTL21A, MFN2, MGMT, MICU1, MID1, MID1IP1, MIER2, MIGA1, MKS1, MLYCD, MMADHC, MMP14, MMP2, MMP24, MMP7, MPL, MPV17L, MPZL2, MRPL21, MRPL27, MRPL3, MRPL42, MSH2, MSH6, MSX2, MT-CO2, MT-CYB, MT1HL1, MT3, MTBP, MTCH1, MTFP1, MTM1, MTMR2, MTO1, MTOR, MTPN, MTRF1L, MUC13, MUC3A, MUSTN1, MYADM, MYB, MYF5, MYH6, MYO1C, MYOC, MYOD1, MYOF, MYOM3, MZT1, NANOS3, NAP1L2, NAT8, NAV3, NCBP1, NCOA7, NCSTN, NDC1, NDNF, NDUFA11, NDUFA3, NDUFA7, NDUFAF2, NDUFB7, NDUFS4, NEFH, NEK6, NELL1, NES, NET1, NEURL1, NEUROD1, NEUROD4, NEUROG1, NEUROG3, NF1, NFAM1, NFE2L2, NFKB1, NFKBIA, NGEF, NHS, NIPBL, NKAPL, NKX2-2, NKX2-5, NKX6-1, NLGN1, NLGN2, NLGN3, NLGN4Y, NLRP3, NLRP7, NMU, NOC2L, NOD1, NOD2, NOP10, NOS1, NOS2, NOTCH1, NOTCH2, NOX1, NOX4, NPAP1, NPC2, NPEPPS, NPPA, NPR1, NPS, NPTX1, NPY2R, NR3C1, NR4A3, NR5A1, NRG3, NRK, NRP2, NRTN, NSD2, NSF, NSMF, NT5C1A, NT5C2, NTF4, NTN1, NTRK3, NTSR1, NUDC, NUDT11, NUDT16, NUMA1, NUMBL, NUP188, NUP205, NUP35, NUP37, NUP43, NUP62, NUP88, NUTF2, NXT1, OCSTAMP, ODAD2, ODF2, OLFM1, OLFM4, OPA1, OPLAH, OPN1LW, OR1I1, OR2T12, OR51L1, OR56A1, OR56A4, ORC3, ORM2, ORMDL2, OSBPL10, OSBPL6, OSBPL9, OSR1, OTOP1, OTUB1, OTX1, OTX2, OVOL2, OXTR, P2RX1, P2RX7, P2RY1, P2RY12, P4HB, PABPC1L, PABPN1, PAFAH1B1, PAK1, PALLD, PANX3, PARG, PARK7, PARM1, PARP1, PASK, PAX1, PAX5, PAX6, PAX7, PAXIP1, PBK, PCCB, PCDH11X, PCDH15, PCGF1, PCLAF, PCNA, PCSK9, PDCD1LG2, PDCL3, PDE1B, PDE4B, PDGFB, PDGFRA, PDK4, PDP2, PDS5B, PEBP1, PELI1, PEMT, PENK, PER2, PER3, PEX14, PEX26, PEX7, PFKFB3, PGAM1, PGF, PGM1, PHB1, PHF14, PHGDH, PHKG2, PHLDB2, PHOSPHO1, PHYKPL, PI4K2A, PIAS3, PIAS4, PIBF1, PID1, PIGC, PIGZ, PIK3CA, PIK3R1, PIKFYVE, PIM1, PIM2, PINK1, PIP4K2B, PIP5K1C, PITX1, PKD1, PKD2, PKD2L1, PKIG, PKN1, PKP2, PLA2G12A, PLA2G2E, PLA2G4C, PLA2G7, PLAGL1, PLAU, PLB1, PLCB2, PLCB3, PLCE1, PLCH1, PLEK, PLEKHH2, PLEKHN1, PLG, PLIN2, PLIN5, PLK2, PLK3, PLN, PLPPR5, PLXNA2, PLXNA4, PMM2, PNPLA8, POGLUT3, POGZ, POLB, POLG2, POLN, POLR1E, POLR2D, POLR2E, POLR2G, POLR2I, POP5, POPDC1, POR, POSTN, POU4F1, POU4F2, PPARA, PPARGC1A, PPFIA3, PPIH, PPIP5K1, PPM1F, PPP1R10, PPP1R12A, PPP1R15B, PPP1R17, PPP1R3E, PPP1R8, PPP1R9A, PPP2R5B, PPP3CA, PPP3CB, PPP4R2, PRDM1, PRG3, PRKACA, PRKAG2, PRKAR1A, PRKCD, PRKCE, PRKCQ, PRKDC, PRKG1, PRLH, PRMT1, PRNP, PROC, PRPS1, PRR9, PRRT2, PRRX1, PSAP, PSEN1, PSMA1, PSMA5, PSMA7, PSMA8, PSMB3, PSMB4, PSMB5, PSMB6, PSMC1, PSMC3, PSMC6, PSMD14, PSME4, PTCH1, PTEN, PTGDR, PTGES, PTGES3, PTGFR, PTGR3, PTGS2, PTK2B, PTK7, PTPA, PTPN22, PTPN23, PTPRC, PTPRF, PTPRM, PTPRO, PUM2, PYCARD, PYGO1, QRFP, RAB11FIP1, RAB11FIP2, RAB17, RAB20, RAB21, RAB23, RAB39A, RAB3A, RAB3GAP1, RAB7A, RAC2, RACK1, RAD1, RAD51AP1, RAD9B, RALB, RAP1A, RASAL3, RAX, RB1, RBBP4, RBFOX2, RBM14, RBM15B, RBM38, RBMS3, RBMX, RBPJ, RC3H2, RCAN1, RCHY1, RDH12, RDX, REEP1, REG3A, REM1, REST, RETREG3, RFC1, RFNG, RGCC, RGN, RGS14, RGS2, RHOA, RHOBTB2, RHOBTB3, RHOD, RIC8A, RIPK3, RIPOR2, RMI2, RNF187, RNF19A, RNF216, RNF217, ROBO2, ROCK1, ROMO1, ROR2, RORC, ROS1, RPA1, RPGRIP1, RPL10, RPL12, RPL27, RPL35, RPL36, RPL7A, RPS19, RPS21, RPS27L, RPS6KA5, RPS7, RRP36, RRS1, RSPO1, RTKN, RTP4, RUFY3, RUVBL2, RYBP, S100A1, S100A13, S100B, S1PR1, S1PR2, SALL1, SAMHD1, SASH1, SAV1, SCFD1, SCN1A, SCN5A, SCX, SDC4, SDE2, SDHAF3, SEC24B, SEC31A, SEC61A1, SEC63, SEH1L, SELENOS, SELL, SELP, SEMA3A, SEMA3D, SEMA4C, SEMA4D, SEMA4F, SEMA6A, SEMA6C, SERINC3, SERPINC1, SERPINF1, SESN2, SESN3, SETD2, SETX, SEZ6L, SFN, SFRP2, SFRP4, SGIP1, SH2B2, SH3GL2, SH3PXD2B, SHANK1, SHC2, SHH, SHLD1, SIK1, SIPA1L1, SIRPB1, SIRPG, SIRT1, SIRT3, SIRT7, SIX2, SKAP1, SKIL, SLAMF6, SLC12A2, SLC12A3, SLC12A5, SLC18A2, SLC1A3, SLC1A5, SLC1A6, SLC25A14, SLC25A17, SLC25A21, SLC25A38, SLC26A8, SLC27A2, SLC27A3, SLC27A5, SLC2A12, SLC35B3, SLC35D2, SLC35F6, SLC38A10, SLC38A3, SLC46A2, SLC4A7, SLC5A8, SLC5A9, SLC6A1, SLC6A14, SLC6A3, SLC6A5, SLC7A5, SLC7A8, SLC8A1, SLC9A1, SLC9A4, SLC9B2, SLFN11, SLIT2, SLITRK1, SLITRK2, SLURP2, SMAD1, SMAD3, SMAD4, SMAD7, SMARCD3, SMC5, SMCHD1, SMCR8, SMG1, SMO, SMOX, SMPD1, SMTNL1, SNAI2, SNAP47, SNAP91, SNAPIN, SNCA, SNRPD3, SNX10, SNX12, SNX5, SNX9, SOCS1, SOCS4, SOCS5, SOD1, SOHLH1, SORBS1, SORD, SOX10, SOX18, SOX8, SOX9, SP100, SPAG11B, SPAG5, SPAM1, SPAST, SPI1, SPINK5, SPINT2, SPP1, SPPL3, SPRED1, SPRED2, SPRY2, SPTBN2, SQSTM1, SRF, SRGAP2C, SRP54, SRPX2, SRRM4, SSB, SSH1, SSTR4, STARD3, STAT1, STAT3, STAT5B, STAU1, STC1, STIL, STIMATE, STK11, STK25, STRAP, STUB1, STX1B, STX4, STX8, STXBP1, STXBP6, SUCNR1, SULF1, SULT1A1, SULT1A3, SULT1B1, SUMO1, SUPT16H, SUPT6H, SUV39H1, SVIP, SYBU, SYCE3, SYCP1, SYN3, SYNGR3, SYNPO2, SYT1, SYT11, SYT4, SYT6, SYT7, SYT9, TAB1, TAB2, TACR3, TACSTD2, TAF1B, TAF4, TAPT1, TAS2R7, TAX1BP1, TBC1D10B, TBK1, TBL3, TBX19, TBX21, TBX3, TBXA2R, TCAF2, TCHP, TCP1, TCTN1, TDRKH, TENM1, TENT2, TERF2, TERF2IP, TEX12, TEX14, TFAP2A, TGFB1, TGFB2, TGFBR2, TGFBR3, THY1, TIGD5, TIGIT, TIMP2, TIRAP, TLR3, TLR4, TLR6, TLR7, TLR8, TLR9, TMA7, TMC8, TMCC1, TMED2, TMED9, TMEM14C, TMEM165, TMEM170A, TMEM38A, TMEM86B, TMIE, TMOD4, TMPRSS6, TMSB15A, TNC, TNF, TNFAIP3, TNFRSF13C, TNFSF11, TNFSF13, TNFSF4, TNIK, TNIP1, TNNI3, TOPORS, TP53, TP53BP1, TP53BP2, TPR, TRAF1, TRAF2, TRAF6, TRAPPC4, TRDMT1, TREML4, TRIB1, TRIM15, TRIM32, TRIM38, TRIM6, TRIM63, TRIM68, TRIM71, TRIOBP, TRMO, TRMT112, TRPM2, TRPM4, TRPM5, TSC2, TSG101, TSN, TSPAN6, TSPO, TTBK1, TTC39B, TUBA1B, TUBB3, TULP1, TWF2, TWIST1, TWIST2, TXK, TXLNA, TXNDC8, TYMP, TYRO3, TYROBP, UBB, UBC, UBD, UBE2C, UBE2E1, UBE2J1, UBE2N, UBE2V1, UBE3A, UBIAD1, UBR1, UBXN1, UFL1, UGT1A1, ULBP2, ULK3, UNC13A, UNC5B, UPF2, UPP1, UQCRHL, USP14, USP18, USP22, USP33, USP50, USP51, UTRN, VAMP8, VANGL2, VAV1, VCAM1, VCP, VEGFA, VEGFD, VGF, VIM, VIRMA, VIT, VPS16, VPS29, VPS37C, VPS4A, VPS4B, VRK1, VSX1, VTI1B, WAS, WASF1, WASF3, WBP2NL, WDPCP, WDR12, WDR35, WDR36, WDR43, WDR70, WFIKKN1, WIPF2, WIPI1, WNK1, WNK3, WNT11, WNT4, WNT5A, WNT7A, WNT7B, WNT9B, WWOX, XCL1, XKR6, XRCC5, XRN1, XYLT1, YAP1, YIPF6, YKT6, YWHAE, ZC3H10, ZC3HC1, ZCCHC3, ZDHHC14, ZDHHC2, ZEB1, ZFAND5, ZFP36, ZFP36L1, ZFPM1, ZFPM2, ZGPAT, ZHX3, ZMPSTE24, ZMYND8, ZNF268, ZNF365, ZNF516, ZNF580, ZNF622, ZNF675, ZP3, ZSWIM2, ZW10
Column: bt-30-1-98-supple2.xlsx-GO_BP-CTDP1

Paper: PMC8724844 (part 24 of 138)
